Paper: PMC11744973
Gene lists read by software from the paper's tables and supplementary files (Rummagene). Names were converted to human gene symbols, whatever the organism studied; row order is not kept.

Column: 12866_2024_Article_3728.nxml-Table_2-Name
Genes (5): C2, CD80, NDUFB4, SUPT20H, TWF1
